Paper: PMC8564098
Gene lists read by software from the paper's tables and supplementary files (Rummagene). Names were converted to human gene symbols, whatever the organism studied; row order is not kept.

Column: FEB4-11-3063-s003.xlsx-Hyb87_vs_PBS-Gene
Caption: isolated DEGs in response to Hyb87 treatment (vs PBS or vs control IgG; Table **S1**)  Table. S1. DEGs of Hyb87 (vs PBS or control IgG)  Click here for additional data file
Genes (1231): PITRM1, MTSS1, FNIP2, XIRP1, TGFA, NUAK2, MYOF, SDS, CLCF1, CD109, CCNA1, EFCAB13, ST3GAL1, VCAM1, GGPS1, KCNK17, ARAP2, CPEB2, RAB30, RNASET2, UCHL1, LIAS, NES, ORAI2, APBB3, LDB1, AFF1, ZBTB17, DUSP1, GCNT2, RARG, RUFY4, CCR7, CXCL5, STK10, AGRN, PGLS, TMEM164, CTNNBL1, SLC46A2, GNA13, FIP1L1, BCAT1, STX4, DCAF6, LY6G5C, IL6, ZMIZ1, MIER3, OCIAD2, MLEC, INHBA, TRPV4, PTS, UPB1, POR, CIAPIN1, STRIP2, ASL, GAL, PPRC1, TBX3, ZNF33B, TMEM141, HTR7, ATAT1, IDO1, PIK3CB, DHFR, ECE1, CTDSP2, RAB13, LDLR, NUMBL, GSTO1, RGS13, SNAI1, FFAR2, ADHFE1, TUBA8, PTGER3, ATE1, TACC1, PCDHGC3, STAC3, SLC12A9, TLE1, SLC38A2, CSRNP1, SLC20A2, SCIN, POLR1G, GPR183, TMEM64, CCL7, EVI2B, TOX2, TGM2, TSC22D1, NCCRP1, KCTD6, LMTK2, COLGALT2, ARHGAP10, NRIP3, ZFHX2, SLC30A4, XPO5, TSEN54, FAM111B, MAEL, UFSP2, TSPAN5, ETFB, TOR3A, KDM6B, SEPTIN11, COL6A1, WDFY2, GAPT, RASAL3, PPTC7, PRRG4, ZNF329, RAMP2, EPCAM, SLC66A3, VASP, ICOSLG, LGR4, KANK4, LATS2, ZXDC, GPR84, REL, PLAGL1, APBB1IP, MCEE, LTBP2, IL1A, RPL39L, TENT5C, TMEM120B, IKZF2, ZNF585A, HIVEP2, OXLD1, TES, HIVEP3, C12orf75, RGS14, TRPM2, MYO5C, MAT2A, SLC7A11, RIN1, VGF, LDAF1, DPY19L4, C2CD2, SPATA7, LAMP3, RRP9, RPGR, KIAA1328, OMA1, SMYD5, ARHGAP22, STAT4, SLC49A3, MCOLN3, MEF2B, ATF3, CCL5, NAB2, MYH7B, FAM156A, CD47, MDFIC, ACO1, TMT1A, MAP1A, TCN1, SATB1, ALCAM, PELI2, CAMTA1, PALD1, SAT1, CBX1, RNF19A, AP1S3, USP10, BCAP31, FCER1A, PCDHGC4, ENTPD2, MCRIP2, SGMS2, ETNK2, TBC1D14, NFE2L1, URB2, PARP12, RYR1, HACD4, EFCAB11, TCP11L2, MTMR11, SAFB2, FOXP1, TJP2, MMP10, AIG1, SPATS2L, OGFRL1, VSTM2L, HPGD, TBC1D22A, ATP6V1H, OTUD7A, TLCD2, CMKLR1, PLEKHB2, CECR2, NCOA7, TMEM38B, HNRNPUL1, JADE1, SMIM3, ADGRG1, MAMLD1, PAQR5, NEIL1, PCYOX1L, CPD, LST1, GREM1, FFAR4, CCL24, PRMT7, SEMA3C, SEMA4C, ZFAND5, PHLDA1, RSAD2, CBLB, MRPS33, RARRES2, SUCLG1, FPR1, DNAAF10, AK4, CNN2, ARHGAP15, NSUN4, NR4A2, ZNF451, ATP6V1A, ARHGEF6, MMP7, TTYH2, SPATS2, TRADD, NDRG3, PLAC8, EML1, CYRIA, MITF, EEA1, DERL2, GEMIN7, UTRN, SPSB1, TNFRSF21, ALOX5, RBBP9, OSCAR, MFSD6, BAZ1B, WNT10B, XYLB, GNAO1, YPEL4, ATP2A3, PSMB8, IFITM1, AKT1S1, PLEKHA5, AQP9, EMP1, ARMC9, NPC1, LYSMD2, CCDC85B, SLCO4A1, LRRC4, SCN9A, HOMER2, ANXA11, CD101, RNF122, MAPK8IP2, METTL4, NRP1, DRAXIN, COLEC12, VGLL4, ATP5ME, PSME3, MGST1, ACBD4, CXCL10, NDFIP2, DCPS, DPF3, ESYT2, MTFP1, STON2, BPGM, MCAM, TUBA4A, ATP8B2, STAT2, IRF4, G0S2, HIP1, SPHK1, FANCI, CALCA, RIPK2, TGFBI, INSIG1, BIRC3, MFN1, GPR137B, FAM234B, LTB, ACSL5, TNFSF10, GPR157, CEMIP2, TRDMT1, SRSF3, POLR2J2, CCL1, CMPK2, GTF3C1, AARS2, PPARG, NAMPT, NAA38, CCL22, SLC41A2, A4GALT, GADD45B, GABRE, SHOX2, RASAL1, EHD1, OPHN1, MELTF, NOP9, LOC728743, C11orf96, CHI3L1, LAP3, GALNT10, ATP10A, IRAG2, RIMS3, DSP, LAG3, TMEM53, FABP5, STARD10, BBS12, SCAMP2, TACSTD2, YPEL2, AQP3, KLF2, TOX, ATP13A2, CISH, KRCC1, STAP1, EMP2, TLR1, MYO18A, ZNF467, ACP5, TLR2, KLHL21, SH3BP5, TRIQK, PPP1R14C, NMB, TNFRSF12A, KLF7, SLC25A16, ITGB8, VEGFA, IGDCC4, CDC25A, SLC1A4, TFPI, ANKRD28, RABL3, GZMB, GADD45G, TMC8, SSH1, LOXL2, PIM3, CELF1, EGR1, CRLF2, COMMD10, PDLIM4, DCAF15, REXO2, LOX, KLF13, MYBPH, WHRN, OR52K2, NEMP1, NHERF2, REV1, APAF1, RXRA, BCL6, SLC26A11, ATG2B, TMEM92, TFPI2, ELOVL7, COL5A2, SLCO4C1, TNFRSF9, PDIA4, SHISAL2A, CD52, ABTB2, ZNF22, OTULINL, KLHL6, GAL3ST4, ARL4A, CCDC68, CREB3L1, GFRA2, ATP6V1B2, UBR1, PXMP2, RAPGEF1, DDIT4L, ANKRD33B, CXCR1, B3GALNT1, CD93, THEM4, SYTL1, RAD51C, CCN2, JADE3, ILDR1, KIFC1, CDO1, TEN1, DPAGT1, NOTCH2, ATM, RUBCNL, RGS2, LGALS3, IQGAP2, SLC25A15, CD163L1, MFGE8, DCAF17, LARGE1, OLFM1, TIMCC, SERP1, SLC25A23, MREG, ZNF565, CNTLN, NRP2, AHNAK, SLC44A1, GNG5, DNAJB5, ZNF846, ST14, IL3RA, TAC1, DTX4, DCBLD2, ARID4B, CD83, HTATIP2, KLHL3, PSD4, ZNRF1, TRIB1, RHOBTB2, JAG1, SPRED1, SLC7A5, ZBTB2, TNFRSF18, PYCR1, PBX2, RUBCN, NT5DC1, PMP22, CLN8, SERPINE1, PIK3R3, RAB9A, ZWINT, PURB, DHRS3, MPP1, TMEM117, ABHD11, OTUD7B, HLX, JAK1, HSD3B7, LPL, TALDO1, PCDHGB7, KITLG, EIF6, ZNF641, DEPTOR, PLCL1, C1RL, APEX1, CTSO, ADAMTS10, SYNDIG1, KLHDC8B, ADAMTS15, ITGB1BP2, CACNB3, SIDT2, VSIG4, SNX25, TBCA, IRS2, CTSB, LEPROTL1, ABCC4, PLAUR, GFI1, MRPL58, TNFRSF10C, EVI5L, GCLC, FOXO1, CDK1, IVD, MBD6, RELL1, GPN3, SAMSN1, DPP4, C9orf85, B3GLCT, UBE3D, CEP72, RASA3, DDX60L, ADAM19, FAM167A, MATK, CYTH3, ARID5B, SNX24, SMUG1, SCAMP5, COL19A1, CHST7, POLD4, UROS, ZNF584, IL1B, OVCA2, RGCC, DSC2, GLA, SEMA4D, FTH1, CD72, IVNS1ABP, CCR1, GUCY1A2, STOML1, ZMYND15, PTPRK, SHTN1, DOP1B, MAP2K3, PTPN6, RFXANK, EPOP, GPR158, PHF13, MRPS30, IARS1, TMEM151B, TBC1D10C, FKBP15, TSSK1B, OBI1, PBX3, CBR3, KAT2A, TRMT112, HAMP, TNFSF13, TMEM154, FAM117A, GKN2, APOL6, GALNT6, ATRNL1, GLT8D1, TRAPPC11, GINS4, TAMALIN, GPC4, ENPP2, IL18R1, DCSTAMP, KLHL24, TTF1, EDN1, ZNF484, A2M, VMA22, P2RY10, ARHGAP21, FAM135A, GJA1, AGO1, EGR3, PLEKHA7, PLAGL2, SIGLEC10, MYOZ1, ENO3, PPP2R5B, CARD9, SEC14L2, FCRL4, AXIN2, RAB11FIP4, ZC3HAV1L, KCNE5, DBF4B, FHIT, MNMIP1, ZFYVE16, NR4A3, BASP1, FAM90A1, P2RX7, MT1H, ILDR2, HOXB6, JPT1, LAMC2, LAMC1, COQ2, CALHM6, GCA, SRFBP1, POPDC3, QTGAL, COX18, NDUFS7, SPAG9, TGFB2, KLF5, WDR77, TRIM66, PPFIBP1, SYNGAP1, SLC46A3, GLUL, STMP1, ISOC1, ADD2, PRKN, HFE, PRXL2B, POFUT1, MSANTD3, PLEK2, GPRC5C, CSPG4, ACADSB, TLR10, DPCD, ADH5, TIMP3, BMP6, ARHGAP27, B4GALT2, DSG2, IL1RN, SPA17, PRKACA, UNKL, DIPK1A, BCL2L11, UXS1, TBC1D2, PRAM1, ITPR2, FOSB, EGR2, HES4, BTG1, TMT1B, HECTD2, NIPAL2, GEM, GNG2, BICDL1, MTURN, GALNT18, NOTCH1, DUSP5, SPINDOC, ZNF132, SOD2, CAB39L, SLC29A3, TCN2, TGIF2, HLCS, CKLF, ADCY3, DMPK, LDLRAD4, CENPV, MSH4, RNFT1, LDHAL6B, INAVA, TRIO, CLNK, NDUFB2, TNFRSF1B, EFNB1, SERPING1, CDR2L, HNRNPC, RAB3IL1, ITPKB, BCAR3, NOS1AP, PDXDC1, RND1, RASA1, BTN3A2, RHBDD2, CASP4, DECR1, CYBB, GLT1D1, FOXO3, CD1B, ADCK2, RGS1, LAPTM4B, PLA2G7, BMI1, MATN3, VIPR1, HOMER1, SUMF1, CD300A, PIM1, DOT1L, LRFN5, FHIP1B, TTC39B, CABLES1, TRIM13, SESN3, CORO2A, DRAM1, ABCA7, TIPE1, SLC7A8, SACK1G, CAVIN1, NOTCH3, NATD1, GATAD2B, FAM8A1, IGSF3, ATP1B3, IL18RAP, ARHGAP9, DNTTIP1, IL27RA, RASSF3, ZNF300, MBNL2, MMD, ROGDI, REPS1, ABHD2, CD38, GLIPR2, FOSL2, ABCB1, TM4SF19, NUAK1, RHOJ, DLG2, NDRG2, PPM1K, SRI, SDHAF3, TFRC, ZMYND8, PPIL1, KCNH2, HINT2, MRPL4, COL6A2, PKP4, LARS1, PLK1, DHRS11, ACP3, RASGRP4, BHLHE41, RBM42, DIXDC1, ZNF354B, MTPAP, SLC29A1, SPOCD1, MYLK4, RNF144A, NECAP2, SOX4, CDK14, HIC2, NOP16, RBP1, CD300LB, PELI3, ZBTB7C, CKS1B, SELPLG, KLRC4, AAMP, CYP51A1, CYSLTR1, IFNGR2, PYCARD, NHLRC3, IFI30, GPR55, PKN3, MCF2L, LGALS12, GAB1, EDNRA, NR4A1, JUND, CDH20, ZNRF3, IL7R, DSTYK, TEAD4, GBE1, NREP, IKBKG, BMAL2, MRPS6, NFKBIZ, PABPC1L, AMY2B, VAT1, LIPN, ZNF749, ISG20, GRAMD1A, NECTIN4, LYPD1, ANKRD23, C11orf86, GPRC5B, P2RY6, TMEM45A, CBX5, ST3GAL6, CHD7, TDP2, IRF2BPL, DENND3, PAPSS1, RASGRP1, EFNA3, AVPR2, ST3GAL5, ERCC1, BTF3L4, SPRY2, CCDC88C, CCDC71L, PBX4, MMP1, RERE, SLC25A25, STYXL1, TRIM23, SH3RF3, STAT6, ACAD11, TNFSF13B, SLFN13, UNC13D, ACP6, TP53I13, METTL1, PIM2, PFKP, BTK, GPD1, DAAM1, DNAJB6, MRPL22, EPHA2, SUCLG2, KLHL35, ADCY6, HTRA4, COXFA4L3, OXNAD1, TBC1D8, GNPTAB, CSF1, PTPN1, MPZL3, MAP3K14, PAQR7, MACROH2A2, MS4A6A, RALA, LGALS9, WDFY1, MON1B, SRGAP2, DEPDC5, LTN1, TMCC3, FOXP4, TOMM40L, GFM2, SLC12A4, SLC75A1, FHDC1, CLEC16A, NCKAP5, TUBB6, MPEG1, TBL1X, ADGRE3, CFAP410, CYP27A1, RAI14, HVCN1, CRABP2, KLHL33, RMI2, EAF2, CALCRL, PPP2R3A, NR2C1, LAT, RASGEF1C, MAP4K4, NDUFA11, NQO1, ITGA4, CNKSR3, MMP19, FAT1, CD244, ANTXR1, CLEC4F, CCND3, MICALL2, SLC5A3, CCL8, S100Z, TMEM169, MAP3K1, AMIGO1, SH3RF1, P2RY12, GNAL, ZNF621, IL1R1, PRKAR2A, UTS2R, OBSL1, NET1, CHST11, NCS1, ENO2, SMDT1, CCNJL, CTDNEP1, SMAGP, RLIG1, CNR2, SLC7A7, ACCS, SORBS3, NCAM1, REG4, LMO7, PHLDB1, SCARB2, PLXNA3, PLEKHG2, FADS3, EYA4, ARG2, MPI, LAD1, LYRM9, CYSLTR2, SUSD3, CXCR2, TMA7, CBFA2T3, RNF175, C1orf162, GNA12, METTL23, ACAP3, PEF1, NFATC2, PDGFA, SMAD3, MAOA, HPRT1, TMEM268, ATP5F1B, IFITM2, UBA5, CCDC149, AP4S1, NXPH3, LCLAT1, LDHA, PCBD2, FRAT1, PDE3A, AMZ2, FHL3, ABHD6, ETV3, SUOX, GLYCTK, N4BP2L1, C20orf96, RCL1, RAB38, CDK18, MROH7, GNA15, MARCHF8, GRAMD1B, EHF, AVPI1, DPH1, STAMBP, G6PD, MMP13, CD1A, ABTB1, GM2A, TMEM158, GABRA3, LIN28B, C2CD2L, USP42, ACVR2B, GHRL, MYO1E, TK2, RIOK1, TRIM22, RAE1, SPTBN1, MAP4K2, ZDHHC18, CCDC88B, PARM1, FAM20A, PDE1B, MAP3K10, TESK2, CERS6, TEX2, TIAM1, SPTAN1, CLTCL1, TMEM51, SMPDL3B, MALT1, CASTOR2, LYVE1, RAMP1, MAPK13, PEAK3, YWHAZ, ANTXR2, TNS1, GPR35, BMERB1, FCAMR, OSBPL8, KIF1B, CPED1, DCAKD, ADARB1, FCHSD2, METTL14, SVIP, RAD51B, ZFAND4, SLC35E3, NEIL3, PTRH2, FABP4, FZD1, G3BP1, CLEC10A, AAMDC, ADGRE2, ALDH5A1, ITGB3, PLCD3, MGLL, KCNK5, SDHB, TPST2, SIRPB2, AKNA, MYCBP, QPCTL, CD28, SH3D19, REX1BD, CCDC18, GNPDA2, SIPA1L1, CXCR4, MAN1A1, NDUFAF2, ERO1B, TRAF5, HDGFL3, RCN3, PHKA2, CASTOR1, RILP, ATG14, PDE7A, P2RY13, PRR5L, ZNF682, MED28, ZNF841, GSTZ1, SERPINE2, DENND1C, CDH1, ARV1, AGPAT5, SOCS3, BRCA1, IRF1, CDK3, SDC1, CNIH3, TAP2, TNFRSF4, RMDN1, RGS6, FBXW11, SQLE, BRMS1L, MMP15, GNAI1, MRPL38, RFX8, ACOT9, HAPLN3, PRKX, SYTL3, AP4E1, FYN, EIF2B3, PROX1, NFAM1, UBE2R2, ZNF462, ATF5, IL1R2, CYP27B1, HBEGF, EXOSC10

Column: FEB4-11-3063-s003.xlsx-Hyb87_vs_control_IgG-Gene
Caption: isolated DEGs in response to Hyb87 treatment (vs PBS or vs control IgG; Table **S1**)  Table. S1. DEGs of Hyb87 (vs PBS or control IgG)  Click here for additional data file
Genes (688): SRFBP1, FAM234B, BCL3, THBS1, C19orf38, VASP, ENO2, BCAT1, CCL24, SEC14L2, DOK2, RSAD2, HOMER1, TNFSF18, SNX25, SMAD3, CD300C, EML1, GFI1, ANKRD28, SEMA4D, BRCA1, PCLO, CBFA2T3, MCAM, RHOJ, NCAM1, COXFA4L3, CTDNEP1, HFE, AKNA, SLC20A2, ACCS, IFIT1, L1TD1, CD44, HSPA6, SDC1, BMP6, SSPN, P2RY12, STAC3, RIPK2, WDR77, IL27RA, RARRES2, PRAG1, LAMP3, PIM1, PML, RASGRP4, IFITM1, HHEX, OBI1, RALGAPA2, TANK, FBF1, CPED1, SIGLEC10, B3GALNT1, FAT1, SLC25A23, SIDT2, BCL2, ACOT9, SIGLEC5, GLA, COL6A1, TNFRSF18, TUBA8, HABP4, REG4, HES4, SLFN13, SEPTIN3, MNDA, OR5B21, ATM, CCR2, HIVEP2, TGFA, HVCN1, RYR1, GAL3ST4, PLXNA3, LPAR6, SLC44A1, ZNF467, ROGDI, S100Z, CCN2, FCGR2C, MGST1, DOT1L, OXNAD1, HBEGF, CTNNAL1, TAC1, HPGD, LMO7, UFSP2, ZDHHC18, PLEKHA5, DUSP5, N4BP2L1, REL, FYN, MYBPH, MYO1E, GJA1, ZMYND15, HACD4, MPI, RAB3IL1, GPR33, ACVR1C, C1RL, ACBD4, CD300A, CAT, MPZL2, CSF1, LRRC4, ARV1, PDE7A, PSD4, ABHD11, OTULINL, FCRL4, MYO5C, LAMC1, CCR7, AMZ1, PLK3, LDB1, AVPI1, SLC29A1, TRPC5OS, CCDC68, LOX, TNFSF13, SYNGAP1, ABCB1, ERI2, CDH20, JADE3, GHRL, FZD3, GEM, POPDC3, PRMT7, ST3GAL6, CCL22, ADGRE3, XIRP1, SUCLG2, ATP2A3, FABP4, ELOVL7, RGS13, KIFC1, TRAF3IP3, P2RY10, LPL, NMB, GPRC5C, SLCO4C1, UCHL1, SH3D19, JAML, TTC39B, QPRT, PAQR5, HTR7, NRIP3, AP1S3, IQSEC2, CD101, ZNF641, IRAG2, MCM2, MYO18A, PRSS36, PLCL1, PALD1, ABHD2, GPD1L, CD300LB, BMP7, EGR1, MROH7, XPO5, CBLB, RERE, ACY1, METTL14, FCAMR, GLIS3, LEPROTL1, SLC7A11, CC2D2A, HNRNPUL1, NEB, P2RX7, IL3RA, MPZL3, GPD1, MMP10, RAPGEF1, SCIMP, MMP19, WNT10B, CBX5, TMEM163, SLC7A7, CHRNE, PARM1, DCSTAMP, ENO3, SERPINE1, REX1BD, TFRC, IFTAP, SLC5A3, PLAUR, EPOP, EFCAB11, NEMP1, IKZF3, PCDHGC3, ZNF462, FHDC1, DPCD, AHNAK, P2RY13, ALOX5, ATP10A, TMEM158, CD28, GARIN4, BASP1, CDK14, PSMB10, MDFIC, BAZ1B, MAP2K3, UPB1, NREP, PAQR7, LDLRAD4, DNAAF10, COL6A2, CCR1, HOMER2, ZNF608, CLCF1, CD38, TK2, SPINDOC, MAN1A1, MAPK13, NHERF2, PLAC8, LRP12, TFPI, TLR10, CTSO, MICALL2, ACO1, CXCL8, CYTH4, KCNH2, ALCAM, SLC66A3, GPR157, MAP4K4, ITGB8, POLD4, GAPT, CYSLTR2, TIMP3, DUSP1, TSC22D1, OSCAR, LIPN, PYCARD, FNIP2, POLR2J2, BCAP31, ZNF703, NFE2L1, CHRM3, FCGR2B, SDS, GGPS1, BCAR3, FYB1, MS4A6A, ADAM19, ATP6V0E2, PIK3R3, CCL13, BMERB1, CRLF2, TFPI2, SLC35E3, CXCR2, VSIG4, PDLIM4, SEMA3C, RTN4RL2, CD1D, DNAJB5, PDLIM2, ZNRF1, TGFBI, DSG2, RASAL3, OBSL1, BIRC3, MCRIP2, HINT2, TNFRSF12A, GADD45G, PPM1K, NOP9, TMEM154, TMEM273, ADRB2, ABHD6, PCYOX1L, TUBB6, MRPL58, ZBTB2, ANKRD33B, SLC1A4, FPR1, NFAM1, FADS3, MYCBP, TM4SF19, BMAL2, TMEM14A, CYP51A1, GCNT2, NSUN4, DENND1C, FFAR4, C1orf162, PPARG, JUNB, FAM20A, OLFM4, ADAMTS10, GSTO1, SPTBN1, VSIR, WNT5A, PPP1R14C, SH3BP5, LGALS3, TYW3, ITGB1BP2, C12orf75, CEACAM21, BTG1, PCDHGB7, RGS16, FOSL2, MTCL1, SRSF3, ADA, TMEM51, LAG3, CD47, VEGFA, TBX3, NOTCH3, HLX, GADD45B, ATF3, ETFB, DHFR, DIXDC1, CCDC85B, GUCY1A2, KANK1, CEACAM4, MLEC, UXS1, STK10, ICE2, CABLES1, IGSF3, KYNU, MEF2B, ARAP2, SYTL1, HTRA4, RMI2, CD1B, ARHGAP9, TCP11L2, CISH, SYT6, LAD1, SIGLEC11, ARHGAP10, ATP6V1B2, AGRN, LAT, TESK2, COQ2, GREM1, FGL2, TNFRSF4, NDFIP2, ITPKC, FFAR2, ZMIZ1, ARID5B, TBC1D14, TNFSF10, LMTK2, PSMB8, IRF4, BCL2L11, LDLR, SHTN1, TACSTD2, CAVIN1, PTPRM, SLCO4A1, DIPK1A, NR4A3, MCF2L, TLE1, EMP1, SGMS2, POLR1G, SUSD3, TBC1D22A, STX4, LTB, CDS1, SLC12A9, MYCL, ACSF2, IDO1, C11orf96, ARHGAP15, RASL11A, ACBD5, ELL, PRAM1, ANTXR2, EZH2, AARS2, CXCR4, PIK3C2B, EGR3, GPN2, PTAR1, FAM167A, PLCD3, CCL4, RNASET2, SPOCD1, STAT4, ITGA4, ARHGAP44, ST14, PIM2, PLEKHA7, TDP2, DMPK, ADCK2, TUBA4A, MORF4L1, RASGRP2, BBS2, MELTF, SESN3, MPG, MAPK8IP2, BANK1, GNA13, DHRS3, MNMIP1, STRIP2, ATP1B3, SLC26A11, DEPTOR, ARID4B, ABTB2, FHL2, APAF1, MREG, RGS14, DDX60L, CD1A, EPHA2, ICOSLG, CCL1, LRP8, TBC1D8, AK4, PRKACA, RAB38, CEBPB, PCLAF, MCOLN3, WDSUB1, STARD10, ECE1, NFATC2, SPHK1, PGS1, SLC7A5, P2RY1, MTPAP, PLEK2, METTL1, TOMM40L, RAD51B, SATB1, PCSK5, ACP3, APEX1, NCCRP1, KATNAL1, PIPOX, OPHN1, PIM3, CDKN1C, HDGFL3, RFX2, SEPTIN5, CEBPA, ANKRD23, ILDR2, MAML3, ADORA1, PDGFA, IL7R, ABL2, NHERF1, CD83, SRGAP3, SLC46A3, WDR59, COX18, SPATS2, WDFY2, SIRPB2, COLEC12, CACNB3, CDH1, RAI14, SDHC, SOD2, KLRC4, RGCC, MAP3K14, ADAM23, EVI2B, EGR2, CCND3, CYP27A1, CXCL5, GPR18, INSIG1, CMPK2, PLA2G7, IARS1, SLC41A2, TPST2, ZNF425, JAK1, TAGAP, AQP9, STK17B, WHRN, CALHM6, TSPAN32, NRP2, IL1RN, FABP5, GPR137B, CALCRL, MMP15, CHST7, KLRK1, LDHAL6B, TNFRSF9, ATP8B3, SMARCA2, TRIM22, TMEM92, DPF3, ACAD11, AKT1S1, TIMCC, IL1R2, DHRS11, CLN8, TFCP2L1, ACP6, GPSM2, GNG2, MT1H, CD93, BRCC3, SH3RF1, ZNF565, RCN3, HOXB6, MYLK4, CHST11, PELI3, OTUD1, PFKP, CYSLTR1, TOX2, SERPING1, DPP4, OMA1, MATK, OTUD7B, SMIM3, APBB1IP, CD109, GNAI1, OLFM1, CPEB2, TJP2, ARHGAP22, JPT1, TLCD2, CD244, MGAT4A, GNPTAB, ZCWPW1, ITGB3, TRAF5, NUAK2, LRATD2, KCNE5, TMEM169, CRY1, CARD9, GAL, PDE1B, GPC4, POR, ORC1, TDRD9, CCNA1, PEAK3, MMD, TOX, BEX1, AXIN2, MITF, FOXO1, SUMF1, RAE1, ADD2, BLNK, MAOA, ADGRG1, GPR153, QTGAL, RALA, RUFY4, HSD3B7, NDUFA11, DENND3, TGM2, CCL7, SEMA4C, DPH1, TES, GPR183, RXRA, LGALS12, MFGE8, CCNJL

Column: FEB4-11-3063-s003.xlsx-Control_IgG_vs_PBS-Gene
Caption: isolated DEGs in response to Hyb87 treatment (vs PBS or vs control IgG; Table **S1**)  Table. S1. DEGs of Hyb87 (vs PBS or control IgG)  Click here for additional data file
Genes (85): FRAT1, NCAM1, CD44, SLC29A3, MTSS1, AGO1, DUSP5, RASGRP1, TIMP3, ADORA3, TRAPPC11, ATRX, RGS13, NUAK1, SDS, FOXO3, CCL8, IL18R1, DPY19L4, IRF4, CRLF2, HTRA4, GIMAP2, RGCC, CCR7, NR4A1, GADD45B, NR4A3, CCL22, IRS2, IGFBP3, RCSD1, EGR2, KLHL24, PMP22, CXCR4, SLC2A6, SLC7A8, CASTOR2, IL1B, TGFA, FOXO1, LPL, IDO1, GIMAP6, RGS1, NFKBIZ, GLUL, EDNRA, BMP6, NR4A2, CCL4, VEGFA, CCL3L3, CCL3, ABTB2, FCAMR, TAMALIN, TP53I13, ALAD, GPR157, MREG, IL1A, GPR183, BIRC3, CCL24, HNRNPC, ARID5B, CENPV, TNFAIP3, EDN1, SRGAP2, BCL2L11, TNFAIP6, SATB1, FZD1, ATF3, BTG1, AVPI1, CXCL8, DRAM1, NATD1, APPL2, MATK, CCL20

Column: FEB4-11-3063-s001.xlsx-TREM2_DEGs-Gene
Caption: This allowed us to define TREM2 activation for 551 genes (Fig. 2C and Table **S2**)  Table. S2. TREM2 DEGs  Click here for additional data file
Genes (537): POLD4, ACP6, RAB3IL1, RCN3, CXCR4, NMB, GEM, PDE7A, AKT1S1, ZMYND15, RMI2, MYO5C, FYN, HPGD, PLA2G7, OBI1, CD83, CHST11, ITGB8, PELI3, MELTF, IGSF3, SMAD3, GPR157, CD101, CALCRL, RGS13, TMEM154, DPF3, BCAT1, CCL24, RARRES2, SNX25, FAM20A, C12orf75, SLC44A1, CCNJL, CCDC68, WNT10B, IL7R, IL27RA, SLC7A5, SLCO4A1, PIM3, C1orf162, HLX, ZNF565, GJA1, ZNRF1, ITGA4, ADD2, TSC22D1, DDX60L, MTPAP, NDUFA11, VASP, CD93, MMP15, ILDR2, TLCD2, SLFN13, DHRS11, ARHGAP9, LDLRAD4, COL6A2, FCRL4, ACP3, OTULINL, NCAM1, TGFA, LMO7, CISH, CD1B, ACCS, CD1A, APEX1, DSG2, ABTB2, CCR1, CCN2, GGPS1, SLC12A9, ABHD11, SRFBP1, TLE1, GHRL, ARHGAP10, ZNF641, ARAP2, BTG1, REG4, KLRC4, SLC7A7, TUBB6, STK10, TM4SF19, CCND3, PAQR5, FOXO1, HOMER1, FFAR2, LMTK2, CBX5, KIFC1, RAPGEF1, NFAM1, ADAM19, TNFRSF18, OLFM1, STARD10, HTR7, BMERB1, SDS, ENO3, MPZL3, ACBD4, DNAJB5, C1RL, GAPT, CD244, N4BP2L1, ZDHHC18, SEMA4C, CCL7, IFITM1, TGM2, WDR77, KCNH2, HTRA4, B3GALNT1, ITGB3, MAOA, IL3RA, ADAMTS10, SLC26A11, ARHGAP22, HVCN1, AKNA, CRLF2, PPARG, NRP2, LTB, SIRPB2, DPCD, TACSTD2, FAT1, DHRS3, IDO1, TGFBI, UFSP2, EGR1, NRIP3, UPB1, TUBA8, ARID5B, TNFSF13, SEMA3C, MAN1A1, SYTL1, TBC1D8, WDFY2, PLEKHA7, MYBPH, OMA1, PCDHGC3, TOX, TRAF5, CYP51A1, GNA13, ICOSLG, PCDHGB7, PYCARD, CABLES1, MYO1E, MMP19, SPOCD1, RHOJ, NOP9, GLA, SPINDOC, RAD51B, ANKRD28, IARS1, LAMP3, CD109, NHERF2, DEPTOR, ADGRE3, TMEM51, BCAR3, FOSL2, CTSO, ETFB, BRCA1, MMD, RAE1, CSF1, POR, RIPK2, AQP9, OXNAD1, ALOX5, GNG2, MT1H, LGALS12, CBFA2T3, ELOVL7, EVI2B, DMPK, SERPING1, AK4, MAPK8IP2, TESK2, TMEM169, PEAK3, ST14, TPST2, TUBA4A, VEGFA, TLR10, JPT1, ANTXR2, MITF, HACD4, TAC1, BCL2L11, STAC3, METTL14, DHFR, SYNGAP1, BAZ1B, CYP27A1, TNFRSF12A, IRAG2, ECE1, MAPK13, NSUN4, SLC7A11, CCL1, LDHAL6B, APAF1, GNAI1, PDLIM4, GPC4, GPD1, POPDC3, ITGB1BP2, QTGAL, EGR3, DPH1, GNPTAB, RGS14, C11orf96, NDFIP2, CYSLTR1, ATP6V1B2, ABHD2, HDGFL3, ARV1, OSCAR, NR4A3, GPRC5C, SLC5A3, ADGRG1, APBB1IP, PLEKHA5, BASP1, GADD45B, AHNAK, DIPK1A, TNFSF10, ATP1B3, ATP2A3, SUCLG2, ZBTB2, MYLK4, SLC29A1, DOT1L, MREG, FHDC1, ANKRD33B, TDP2, CARD9, PDGFA, TBX3, SATB1, TIMP3, RERE, SEC14L2, SOD2, MEF2B, ALCAM, RGCC, MICALL2, GSTO1, JAK1, PPP1R14C, REX1BD, RALA, DUSP5, SLC35E3, SIDT2, LDLR, TOMM40L, FADS3, GUCY1A2, EML1, EMP1, PIM1, INSIG1, RASGRP4, SLC66A3, MAP2K3, TMEM158, ARHGAP15, TJP2, HINT2, GPR137B, NEMP1, TCP11L2, PIK3R3, MROH7, OBSL1, PRMT7, SH3RF1, RYR1, SIGLEC10, MCF2L, POLR1G, TRIM22, DUSP1, SPATS2, PPM1K, FABP4, SUSD3, METTL1, IL1RN, MCRIP2, OPHN1, HSD3B7, WHRN, P2RY13, TNFRSF9, COL6A1, VSIG4, CPEB2, ARID4B, UCHL1, SMIM3, TFPI, LAD1, ACAD11, FAM234B, KCNE5, COXFA4L3, SERPINE1, AXIN2, MPI, P2RY10, LOX, UXS1, OTUD7B, REL, CD47, CDH20, HNRNPUL1, SPHK1, RASAL3, LGALS3, COX18, HFE, PFKP, DNAAF10, S100Z, GAL, CD28, RAI14, COLEC12, SDC1, PAQR7, STAT4, JADE3, MDFIC, MS4A6A, PIM2, AARS2, RXRA, COQ2, TBC1D14, BIRC3, LPL, MFGE8, GPR183, ZNF462, NCCRP1, FABP5, STRIP2, CD300LB, RNASET2, MGST1, CCR7, CDH1, SPTBN1, ATF3, CCNA1, PSMB8, CTDNEP1, SLC46A3, DCSTAMP, XIRP1, FPR1, NREP, SEMA4D, CACNB3, LDB1, DIXDC1, SUMF1, IRF4, MLEC, PLAC8, PRKACA, STX4, MATK, CLCF1, MAP4K4, MCOLN3, PLAUR, ROGDI, LAT, LRRC4, CYSLTR2, TTC39B, ATM, LAMC1, NFATC2, CDK14, P2RY12, TFPI2, ABCB1, SLC1A4, P2RX7, EGR2, AP1S3, PLCL1, LAG3, PLEK2, IL1R2, CXCL5, CPED1, DENND1C, DPP4, PARM1, EPOP, LIPN, TIMCC, GCNT2, CALHM6, ZNF467, GREM1, RUFY4, ADCK2, ST3GAL6, TK2, ACO1, ENO2, MAP3K14, CD38, SLCO4C1, ACOT9, CXCR2, ZMIZ1, TMEM92, GAL3ST4, TES, CCL22, MRPL58, SH3BP5, GFI1, MMP10, SLC20A2, TNFRSF4, SRSF3, CCDC85B, XPO5, RAB38, PLCD3, TOX2, FCAMR, MYCBP, HES4, ABHD6, CAVIN1, SLC41A2, AVPI1, BMAL2, CMPK2, PALD1, PLXNA3, HOXB6, AGRN, ATP10A, MNMIP1, FNIP2, CBLB, GADD45G, CLN8, FFAR4, POLR2J2, FAM167A, CHST7, RSAD2, SGMS2, CD300A, NUAK2, HOMER2, PCYOX1L, PRAM1, DENND3, HIVEP2, SHTN1, BCAP31, SLC25A23, TFRC, PDE1B, HBEGF, PSD4, SH3D19, EPHA2, LEPROTL1, NOTCH3, NFE2L1, TBC1D22A, ANKRD23, MCAM, SESN3, BMP6, EFCAB11
